Paper: PMC7885879
Gene lists read by software from the paper's tables and supplementary files (Rummagene). Names were converted to human gene symbols, whatever the organism studied; row order is not kept.

Column: mmc1.xlsx-Quanterix_Report-Cytokine; mmc1.xlsx-MSD_Report-Cytokine; mmc1.xlsx-Myriad_Report-Cytokine; mmc1.xlsx-R_D_Systems_Report-Cytokine; mmc1.xlsx-R_D_Systems_Report-Cytokine_1
Caption: Supplementary data 1
Genes (7): IFNG IL4 TNF IL10 IL6 CCL2 IL2
